Gene lists read by software from the paper's tables and supplementary files (Rummagene). Names were converted to human gene symbols, whatever the organism studied; row order is not kept.

Genes (31): ACADVL, ADD1, AGR2, AIFM1, ALOX15, AMFR, ANKS4B, ANKZF1, APAF1, ARFGAP1, ASNS, ATF3, ATF4, ATF6, ATF6B, ATG10, ATP2A1, ATP2A2, ATP6V0D1, ATXN3, AUP1, BAX, BBC3, BCAP31, BCL2, BCL2L1, BCL2L11, BFAR, BHLHA15, BOK, GET3
Column: DataSheet1.xlsx-Supplementary_table1-Supplementary_Table_1_ER_stress-related_gene_list
Caption: Click here for additional data file

Genes (31): BRSK2, CALR, CASP4, CAV1, CCDC47, CCL2, CCND1, CDK5RAP3, CEBPB, CERT1, CFTR, CLU, COPS5, CREB3, CREB3L1, CREB3L2, CREB3L3, CREB3L4, CTDSP2, CTH, CUL7, CXXC1, DAB2IP, DCTN1, DDIT3, DDRGK1, DDX11, DERL1, DERL2, DERL3, DNAJB11
Column: DataSheet1.xlsx-Supplementary_table1-Unnamed_1
Caption: Click here for additional data file

Genes (30): DNAJB12, DNAJB14, DNAJB2, DNAJB9, DNAJC10, DNAJC18, DNAJC3, EDEM1, EDEM2, EDEM3, EEF2, EIF2AK2, EIF2AK3, EIF2AK4, EIF2B5, EIF2S1, EP300, ERLEC1, ERLIN1, ERLIN2, ERN1, ERN2, ERP27, ERP29, ERP44, EXTL1, EXTL2, EXTL3, FAF2, NIBAN1
Column: DataSheet1.xlsx-Supplementary_table1-Unnamed_2
Caption: Click here for additional data file

Genes (30): FCGR2B, FGF21, FICD, FKBP14, FLOT1, FOXRED2, GET4, GFPT1, GORASP2, GOSR2, GRINA, GSK3A, GSK3B, HDGF, HERPUD1, HM13, HSP90B1, HSPA13, HSPA5, HYOU1, IGFBP1, JKAMP, JUN, KDELR3, KLHDC3, LMNA, LRRK2, MAGEA3, MAN1B1, MANF
Column: DataSheet1.xlsx-Supplementary_table1-Unnamed_3
Caption: Click here for additional data file

Genes (32): MAP3K5, MBTPS1, MBTPS2, NCK1, NCK2, NFE2L1, NFE2L2, NPLOC4, NRBF2, OPA1, OS9, P4HB, PARK7, PARP16, PDIA2, PDIA3, PDIA4, PDIA5, PDIA6, PDX1, PIK3R1, PIK3R2, PLA2G6, PMAIP1, PML, POMT2, PPP1R15A, PPP1R15B, PPP2CB, PPP2R5B, PREB, PSMC6
Column: DataSheet1.xlsx-Supplementary_table1-Unnamed_4
Caption: Click here for additional data file

Genes (31): PTPN1, PTPN2, RASGRF1, RASGRF2, RCN3, RHBDD1, RNF103, RNF121, RNF139, RNF175, RNF183, RNF185, RNF186, RNFT1, SCAMP5, SDF2, SDF2L1, SEC16A, SEC31A, SEC61B, SERINC3, SERP1, SERP2, SESN2, SGTA, SGTB, SHC1, SIRT1, SRPRB, SRPX, TMBIM6
Column: DataSheet1.xlsx-Supplementary_table1-Unnamed_5
Caption: Click here for additional data file

Genes (31): SSR1, STC2, STT3B, STUB1, SULT1A3, SVIP, SYVN1, TARDBP, TATDN2, TBL2, THBS1, THBS4, TLN1, TMCO1, TMEM117, TMEM129, TMEM33, TMEM67, TMTC3, TMUB1, TMUB2, TMX1, TNFRSF10B, TP53, TPP1, TRAF2, TRIB3, TRIM13, TRIM25, TSPYL2, UBXN4
Column: DataSheet1.xlsx-Supplementary_table1-Unnamed_6
Caption: Click here for additional data file

Genes (32): RNF5, TTC23L, TXNDC12, UBA5, UBAC2, UBE2G2, UBE2J1, UBE2J2, UBE2K, UBE4A, UBE4B, UBQLN1, UBQLN2, UBXN1, UBXN6, UBXN8, UFC1, UFM1, UGGT1, UGGT2, USP13, USP14, USP19, USP25, VAPB, VCP, WFS1, WIPI1, XBP1, YIF1A, YOD1, ZBTB17
Column: DataSheet1.xlsx-Supplementary_table1-Unnamed_7
Caption: Click here for additional data file

Genes (40): AHR, ARG1, BCL6, CCL2, CCR10, CCR3, CCR5, CCR8, CD14, CD19, CD1C, CD38, CD68, CD7, CD80, CD86, CD8A, CD8B, CTLA4, CXCR5, FOXP3, GATA3, ICOS, IL12RB2, IL17A, IL21R, IL23R, IRF4, IRF5, KIR3DL1, LAG3, MRC1, MS4A4A, STAT1, STAT3, STAT4, STAT5A, STAT6, TGFBR2, XCL1
Column: DataSheet1.xlsx-Supplementary_Table_4-Unnamed_1
Caption: Click here for additional data file

Paper: PMC9520708
